Paper: PMC12224576
Gene lists read by software from the paper's tables and supplementary files (Rummagene). Names were converted to human gene symbols, whatever the organism studied; row order is not kept.

Column: 12890_2025_3696_MOESM1_ESM.xlsx-GSE70866-DEGs_IPF_vs_control-Gene_symbol
Genes (354): AANAT ABLIM2 ABLIM3 ACKR3 ACKR5 ACOX2 ACSM1 ADIRF ADM ADORA3 ANGPTL4 ANK3 AOC3 AQP2 AQP4 ARAP3 ARHGAP24 ARMC3 ARNT2 ASPHD1 ATP9A AURKB B3GNT8 BCAS1 BCR BEST4 BEX5 BICC1 BMERB1 C8B CACNA1G CAMP CAPN11 CAPS2 CAVIN4 CCDC74B CCL13 CCL2 CCL7 CCN1 CCR3 CD36 CD40LG CD86 CDA CDC20 CEBPE CES1 CFAP100 CFAP144 CFAP276 CFAP52 CFAP77 CH25H CHP2 CHRNA3 CIMAP1C CIMIP1 CLC CLDN18 CLEC11A CLGN CLXN CMKLR1 CNIH3 COL22A1 COL9A2 CPA3 CPLX3 CSPG4 CST6 CXCL14 CXCL5 CXCL9 CYP19A1 CYP1B1 CYP2F1 CYP3A5 CYP3A7 CYTL1 DACH1 DCDC2B DEFA3 DIAPH3 DIRAS1 DLEC1 DLGAP3 DLX3 DLX4 DMD DNAAF3 DNAH12 DNAH2 DNAH5 DNAH9 DNAI1 DNAI2 DRC11 DSP DYNLRB2 ECM1 ECRG4 EHD2 ELN EMP1 ENHO ENKUR ENPP3 ENPP5 EPB41L5 EPHX2 EPM2AIP1 F13A1 F2RL1 FABP3 FAM241B FAM47E FAM81B FAM8A1 FBXO15 FCER2 FCGR2B FCN1 FFAR3 FGFR1 FNDC5 FOLR3 FOXJ1 FRMPD1 GABRE GAL3ST4 GAS6 GASK1B GBP7 GDA GFRA2 GPR179 GPRASP1 GPT GSTA5 GSTM2 H1-1 H1-5 H2AC12 H2AC13 H3C15 H3C2 HDC HOXC4 HRK HS3ST1 HTRA1 IBSP ICOS IER3 IFT81 IGF1 IL1R2 IRAG1 ITGB3 ITGB8 ITIH5 KCNAB1 KCNG1 KCNRG KCTD15 KIF19 KIT KLF12 KLHL10 KLHL34 KLK11 KRT14 KRT17 KRT79 LAMB1 LARP6 LDLRAD1 LEF1 LGMN LIPN LRG1 LRRC2 LRRC49 LTC4S LYPD5 MAGI3 MAL MALL MAP9 MATK MERTK MFAP3L MMP10 MMP7 MORN5 MPO MRC2 MS4A2 MS4A8 MSANTD3-TMEFF1 MUC21 MVB12B MYH7B MYL9 MYO1A MYO7B NALCN NBEA NEIL1 NHS NPAS2 NRAP NRG1 NRN1L NT5DC2 ODAD1 ODAD3 ODAD4 OLIG1 OR13H1 OR2A7 OR52E8 OR8G5 P2RY12 P2RY2 P3H2 PBK PDE6H PGAP1 PID1 PIGR PJVK PLA2G7 PLAAT1 PLAAT2 PLEKHA6 PLXNC1 PM20D1 PMAIP1 POLI PPBP PPP1R13L PRB4 PRKAR1B PROM2 PRR29 PRR4 PRRT2 PRRT4 PRSS8 PTGER3 RAB11FIP4 RAB3IL1 RBM11 RBM44 REP15 RGL1 RGL3 RGS2 RIPK4 RNASE1 RNASE2 RNASE3 RPA4 RSPH1 S100A12 S1PR3 SAMD12 SAPCD2 SCGB1A1 SDS SEC16B SELENOP SERPINB3 SERPINB4 SERPINI2 SFTPB SFTPC SFTPD SH3RF1 SHOX2 SHROOM3 SLC16A10 SLC18A2 SLC24A3 SLC28A3 SLC30A1 SLC40A1 SLC4A8 SLC7A2 SLITRK4 SMDT1 SNAI1 SOD3 SOX2 SPC25 SPEN SPINK1 SPMIP6 SPP1 SPRY2 SPTB SPTLC3 STAB1 STARD13 STEAP4 STK31 SYNE2 TAC3 TC2N TCEA3 TCF7L1 TDRD10 TEKT2 TFPI TIMP3 TJP1 TLCD4 TM4SF1 TMEM130 TMEM131L TMEM169 TMEM190 TMEM191C TMEM200A TMEM255A TMEM74B TNFRSF25 TNNT1 TPBG TPSAB1 TPSD1 TPST1 TSPAN9 TUBB3 UBD UCK2 VCAN VEGFA VSNL1 VSTM1 WNT2B XCL1 ZDBF2 ZMAT3 ZNF239 ZNF347 ZNF528 ZNF540 ZNF541 ZNF589 ZNF609 ZNF875

Column: 12890_2025_3696_MOESM1_ESM.xlsx-GSE150910-DEGs_IPF_vs_control-Gene_symbol
Genes (1861): AADACL2 ABCA13 ABCA3 ABCA4 ABCB11 ABCB4 ABHD5 ACADL ACAN ACBD7 ACE ACKR1 ACKR4 ACOXL ACR ACRBP ACSBG1 ACTG2 ACVRL1 ACY3 ADAM12 ADAM23 ADAM28 ADAM29 ADAMDEC1 ADAMTS14 ADAMTS16 ADAMTS18 ADAMTS19 ADAMTSL1 ADCY8 ADCYAP1 ADGB ADGRA1 ADGRB2 ADGRE1 ADGRF4 ADGRL2 ADH4 ADH7 ADM2 ADRA1A ADRA1B ADRA1D ADRB1 ADRB2 AFF2 AFF3 AFP AGBL1 AGBL2 AGBL4 AGER AGR2 AGRP AHNAK2 AIPL1 AIRE AJAP1 AK8 AKAP14 AKR1B10 AKR1D1 ALAS2 ALDH1A3 ALDH3A1 ALDH3B2 ALKAL1 ALOX15 ALPP AMBN AMER2 AMPD1 AMTN AMY1A ANK2 ANKFN1 ANKK1 ANKRD1 ANKRD29 ANKRD34B ANKRD45 ANKRD66 ANKUB1 ANO3 ANP32D ANXA10 ANXA3 AOC1 APCDD1L APOA1 APOA5 APOBEC4 APOC3 AQP2 AQP5 AQP6 ARC ARG1 ARHGAP39 ARHGAP40 ARHGAP6 ARHGEF10 ARHGEF26 ARL14 ARL9 ARMC3 ARMH2 ARSH ART1 ARTN ASB2 ASB5 ASCL3 ASIC1 ASPG ASPHD1 ASPN ASPNAT ASTN1 ATF3 ATP12A ATP1A2 ATP1A4 ATP2B2 ATP6V0A4 ATP6V1G3 AVPR1A AXDND1 B3GALNT1 B3GALT5 B3GNT3 B3GNT6 B4GALNT4 BAAT BACE2 BARX2 BATF2 BBOX1 BCAS1 BCHE BCL2L10 BCL2L15 BDKRB1 BDKRB2 BFSP2 BHLHA15 BHLHE22 BLK BMAL2 BMP15 BMP7 BMPR1B BNC1 BOC BPIFA1 BPIFB1 BPIFB4 BRINP1 BRINP3 BRSK1 BTG4 BTNL3 BTNL8 BTNL9 C10orf90 C11orf16 C11orf86 C11orf97 C12orf42 C12orf75 C13orf42 C13orf46 C14orf180 C16orf78 C18orf63 C19orf81 C19orf84 C1QTNF8 C1QTNF9 C1orf141 C1orf185 C1orf198 C1orf232 C1orf87 C20orf141 C21orf58 C22orf15 C2CD4A C2orf66 C2orf72 C2orf81 C4A C4B C4orf51 C4orf54 C5orf46 C6 C6orf118 C6orf15 C7 C7orf57 C8B C8orf89 CA1 CA2 CA4 CA9 CABCOCO1 CABP5 CACNA1B CACNA1G CACNA1S CACNA2D2 CACNA2D3 CACNG6 CACNG7 CADM2 CALB2 CALCR CALML3 CALML5 CAMKV CAMP CAPN11 CAPN13 CAPNS2 CAPS CAPSL CASKIN2 CASP5 CATSPERD CAV1 CAV3 CBARP CBLC CBLN4 CBY2 CCBE1 CCDC13 CCDC141 CCDC146 CCDC148 CCDC160 CCDC17 CCDC178 CCDC181 CCDC184 CCDC185 CCDC187 CCDC190 CCDC33 CCDC54 CCDC60 CCDC68 CCDC74A CCDC74B CCDC78 CCDC80 CCK CCKAR CCL1 CCL11 CCL13 CCL19 CCL24 CCL25 CCL4 CCL7 CCM2L CCN4 CCNA1 CCND2 CCNO CCR6 CCR7 CCR8 CD164L2 CD180 CD19 CD200R1L CD24 CD244 CD27 CD300LG CD36 CD38 CD5L CD79A CD79B CDC20B CDCA7 CDH10 CDH13 CDH19 CDH2 CDH26 CDH3 CDH5 CDHR1 CDHR2 CDHR3 CDHR4 CDK5R2 CDKN2A CDKN2B CDO1 CDX1 CDX2 CEACAM5 CEACAM7 CEACAM8 CECR2 CEL CENPM CER1 CFAP100 CFAP107 CFAP119 CFAP126 CFAP144 CFAP157 CFAP184 CFAP206 CFAP20DC CFAP210 CFAP251 CFAP263 CFAP276 CFAP299 CFAP300 CFAP43 CFAP45 CFAP46 CFAP47 CFAP52 CFAP57 CFAP58 CFAP61 CFAP65 CFAP70 CFAP73 CFAP74 CFAP77 CFAP90 CFAP95 CFAP96 CFAP97D2 CFAP99 CFB CFH CFHR3 CFI CGB2 CGB8 CGREF1 CHIT1 CHRDL2 CHRM1 CHRM2 CHRM3 CHRNA4 CHRNA6 CHRNA9 CHST4 CHST8 CHST9 CIB4 CIBAR2 CIDEA CIDEC CILP2 CIMAP1D CIMAP3 CIMIP1 CIMIP2B CIMIP2C CIMIP5 CIMIP6 CKMT1A CKMT1B CLCA2 CLCA4 CLDN1 CLDN10 CLDN14 CLDN16 CLDN18 CLDN19 CLDN2 CLDN24 CLDN25 CLDN5 CLDN8 CLEC12B CLEC14A CLEC17A CLEC1B CLEC20A CLEC2L CLEC4G CLGN CLIC3 CLIC5 CLIC6 CLRN2 CLU CLXN CMA1 CNGA1 CNGA3 CNGA4 CNTN3 CNTN5 CNTN6 CNTNAP4 COCH COL10A1 COL11A1 COL14A1 COL15A1 COL17A1 COL1A1 COL1A2 COL22A1 COL25A1 COL3A1 COL4A3 COL4A6 COL5A1 COL5A2 COL6A3 COL7A1 COL9A3 COLEC11 COMP CORO6 COX6B2 CP CPA4 CPAMD8 CPB1 CPNE4 CPNE5 CPNE6 CPNE7 CPXCR1 CPXM2 CR2 CRABP2 CRB2 CRHR1 CRISP2 CRISPLD1 CRLF1 CRLF2 CROCC2 CRTAC1 CRYM CSAG2 CSAG3 CSF3 CSF3R CSRNP1 CST1 CST4 CT45A1 CT45A10 CT45A3 CT45A5 CTHRC1 CTNND2 CTSE CTXN3 CTXND2 CWH43 CX3CR1 CXCL12 CXCL13 CXCL14 CXCL6 CXorf49 CXorf49B CYP1A1 CYP21A2 CYP24A1 CYP27C1 CYP2A13 CYP2F1 CYP2J2 CYP3A5 CYP4A22 CYTL1 DACH1 DAPK2 DAPL1 DAZL DBX2 DCDC1 DCDC2B DCLK1 DEFA1 DEFA1B DEFA4 DEFB124 DEFB4A DEGS2 DENND3 DERL3 DES DEUP1 DGKI DHRS7C DHRS9 DIO1 DIO2 DIPK1B DIPK1C DISP1 DKK1 DLC1 DLEC1 DLK1 DLK2 DLL3 DLL4 DLX5 DMP1 DMRT3 DMRTA2 DNAAF1 DNAAF19 DNAAF3 DNAAF6 DNAAF8 DNAH10 DNAH12 DNAH2 DNAH3 DNAH5 DNAH6 DNAH7 DNAH9 DNAI1 DNAI2 DNAI3 DNAI7 DNAJB13 DNAJC12 DNAJC22 DNM1 DNMT3L DOC2A DOK5 DPEP1 DPP10 DPP6 DPRX DPYS DQX1 DRC1 DRC10 DRC12 DRC3 DRC5 DRC7 DRC9 DRD2 DRD5 DSC3 DSP DTHD1 DTL DUSP14 DUSP29 DUSP8 DUSP9 DYDC1 DYDC2 DYNLRB2 DYNLT4 DYTN E2F8 EBF3 ECEL1 ECT2L EDN3 EDNRB EFCAB10 EFCAB6 EFCC1 EFHC1 EFHC2 EFNB2 EGFL7 EGFLAM EGR4 ELAPOR1 ELFN1 ELMOD1 ELOA2 EML6 EMP2 EN1 ENAM ENKUR ENPP6 ENTHD1 ENTPD2 ENTPD8 ENTREP2 EPAS1 EPB41L5 EPHA10 EPHB2 EPN3 ERICH3 ERICH4 ERICH5 ERLN ERN2 ESAM ESM1 ESPN ESR2 ETDB EXOC3L1 EYA1 EYA2 F11 F2RL3 F5 FA2H FABP12 FABP6 FAIM2 FAM107A FAM163A FAM167A FAM187A FAM216B FAM227A FAM229B FAM3D FAM81B FANK1 FAP FAT2 FATE1 FAXDC2 FBLN2 FBN3 FBXL22 FBXO15 FBXO16 FBXO32 FBXO39 FBXW10 FCAMR FCER2 FCN3 FCRL2 FCRL4 FCRL5 FCRLA FDCSP FER1L6 FERMT1 FETUB FEV FEZF1 FGF11 FGF14 FGFBP1 FGFR4 FHAD1 FHL2 FHOD3 FIBCD1 FIBIN FJX1 FKBP11 FLACC1 FLNC FMO1 FMO5 FNDC1 FNDC4 FOLR3 FOSB FOXC1 FOXE1 FOXI2 FOXN4 FOXR1 FRMD5 FRMPD2 FRMPD4 FST FUT1 FUT2 FUT6 FXYD4 G6PC2 GABRA5 GABRB2 GABRG3 GABRR1 GAD1 GAL3ST2 GALNT13 GALNT9 GAP43 GARIN4 GARIN5B GAS2L2 GATA2 GATA3 GATA4 GBP4 GBP6 GCNT3 GCOM1 GDA GDF15 GEM GFI1B GFRA1 GGT1 GGT5 GGT6 GGTLC1 GGTLC2 GGTLC3 GHRHR GIP GJB3 GJB5 GJB6 GLB1L2 GLB1L3 GLIS1 GLRA2 GLYATL2 GNAL GNAO1 GNG4 GNLY GOLM1 GP9 GPA33 GPAM GPBAR1 GPC1 GPM6A GPR12 GPR142 GPR158 GPR17 GPR26 GPR33 GPR87 GPRIN2 GPX2 GPX3 GREM1 GRHL3 GRIA1 GRIA2 GRIA3 GRID2 GRIK2 GRIN1 GRIN2A GRIN3B GRM4 GRM7 GRM8 GSDMC GSDME GSG1L GSTA1 GSTA3 GTSF1L GUCA1A GUCY2F GYG2 GYPA GYPB GYPE H2BC26 H3C8 HABP2 HAS1 HBA1 HBA2 HBB HBZ HCAR1 HECW1 HELT HEMGN HEPACAM2 HEPN1 HES2 HES7 HEY1 HHATL HHIP HHLA2 HIF3A HIGD1B HMCN2 HMGA2 HMGB3 HMGCS2 HNF4A HNF4G HOATZ HOXB1 HOXC4 HOXC5 HOXD10 HOXD8 HPCAL1 HPCAL4 HPGD HPSE2 HR HRC HRK HS3ST1 HS3ST6 HS6ST2 HS6ST3 HSD17B6 HTR1D HTR2A HTR3A HTR3C HTR3D HYAL1 HYDIN IBA57 ICAM1 ID1 IFIT1B IFNE IGDCC4 IGF1 IGFBP2 IGFL2 IGLL5 IGSF9 IGSF9B IL11 IL13 IL13RA2 IL17A IL17REL IL18R1 IL18RAP IL1A IL1RAPL2 IL20 IL22RA2 IL24 IL2RA IL31RA IL33R IL36B IL36RN IL37 IL5RA IL7R INHBA INMT INSC INSYN2A IQUB IRAG1 IRF4 ISLR ISM2 ITGA11 ITGA2B ITGA7 ITGB4 ITIH1 ITIH6 ITLN1 ITLN2 ITPRID1 IZUMO1 IZUMO1R JCAD JCHAIN JPH1 JSRP1 JUN KANK3 KCND3 KCNG1 KCNG2 KCNH3 KCNH7 KCNH8 KCNIP1 KCNJ16 KCNK16 KCNK17 KCNK2 KCNK9 KCNMB4 KCNN3 KCNN4 KCNRG KCNS1 KCNS2 KCTD1 KCTD16 KERA KIAA0408 KIAA1755 KIAA2012 KIF19 KIF1A KIF24 KIF26B KIR2DL1 KIR2DL3 KIR3DL1 KIR3DL2 KL KLF4 KLHDC7A KLHDC8A KLHL13 KLHL14 KLHL4 KLHL40 KLK12 KLK13 KLK3 KLK5 KLK6 KLK8 KLRC3 KLRD1 KLRF1 KLRG2 KNCN KPNA7 KRT13 KRT14 KRT15 KRT16 KRT17 KRT20 KRT23 KRT32 KRT33B KRT34 KRT37 KRT40 KRT5 KRT6A KRT72 KRT73 KRT74 KRT78 KRT85 KRTAP1-3 KRTAP13-1 KRTAP3-2 LAMA3 LAMC3 LAMP3 LAMP5 LAX1 LCE1B LCE1C LCN1 LCN10 LCN2 LCN6 LCN8 LDB3 LDLRAD1 LEMD1 LGALS7 LGALS7B LGR5 LGSN LHCGR LHX8 LHX9 LIAT1 LIFR LILRA1 LIM2 LIMS2 LIN7A LINGO2 LIPF LKAAEAR1 LMNTD1 LMO1 LMO7 LMOD1 LMTK1 LMX1B LNP1 LOC102723475 LOC107983987 LOXHD1 LPL LRFN2 LRGUK LRIT1 LRIT2 LRP1B LRRC17 LRRC18 LRRC19 LRRC26 LRRC32 LRRC34 LRRC36 LRRC3B LRRC43 LRRC46 LRRC4C LRRC52 LRRC71 LRRC73 LRRC74B LRRC9 LRRIQ1 LRRIQ3 LRRN1 LRRN3 LRRN4 LRRTM1 LTBP1 LTF LTK LUZP2 LY6D LY6G6D LY6G6F LY6H LY9 LYPD1 LYZL4 MAG MAGED4 MAGED4B MAP1A MAP2 MAP3K15 MAP3K19 MAP3K21 MAPK15 MAT1A MATN3 MB MC5R MCHR1 MCIDAS MDH1B MDK MEDAG MEI1 MEIG1 MEIOSIN MELTF MEOX1 MEPE MESP2 MEX3A MFAP2 MFAP3L MGAM2 MGAT3 MGAT4D MIXL1 MLIP MMACHC MME MMEL1 MMP11 MMP12 MMP13 MMP16 MMP2 MMP3 MMP7 MMP9 MND1 MNS1 MOBP MOGAT1 MOGAT2 MORN2 MORN3 MORN5 MPIG6B MPO MPP3 MRAP MRGPRF MRGPRX2 MRLN MROH2A MROH9 MS4A1 MS4A15 MS4A18 MS4A3 MS4A8 MSGN1 MSMB MSN MTCL3 MTNR1A MTTP MUC12 MUC13 MUC16 MUC2 MUC20 MUC21 MUC4 MUC5AC MUC5B MUCL1 MUCL3 MVB12B MYBL2 MYBPC1 MYCBPAP MYH2 MYL1 MYL2 MYMK MYO16 MYO3B MYO7B MYOCD MYRF MYZAP MZB1 NALF2 NAT1 NBEA NBPF4 NCBP2L NCKAP5 NCR1 NDRG4 NDST4 NEBL NECAB1 NECTIN4 NEK10 NEK5 NELL1 NELL2 NETO1 NFE2 NGB NGEF NGFR NHERF2 NHLRC4 NIBAN3 NIM1K NKAIN2 NKAIN3 NKAIN4 NKD1 NKG7 NKX6-1 NKX6-3 NLGN4X NLGN4Y NME9 NMU NOS2 NOTCH4 NOVA2 NPBWR1 NPFFR2 NPHS1 NPR1 NPR3 NPSR1 NPW NPY2R NR1H4 NR4A3 NR5A1 NRAP NRG3 NRG4 NRXN2 NSG1 NT5C1A NTMT2 NTN1 NTRK1 NUP62CL NUTM2F NWD1 NXF2B NXF3 NXPE1 NXPE4 OCSTAMP ODAD1 ODAD2 ODAD3 ODAD4 ODAM OGDHL OGN OLAH OLFML2A OLR1 OMG OPCML OPN4 OPN5 OR10A4 OR1J4 OR1Q1 OR2D2 OR2D3 OR2I1 OR2S2 OR2W3 OR4C6 OR51E1 OR52K2 OR5P2 OR5P3 OR6A2 OR6N1 OR6N2 OR8G5 OSR1 OSR2 OSTN OTULINL OTX1 OVCH2 OXTR P2RX5 P2RY14 P3H2 P4HA3 PACRG PADI1 PADI3 PAEP PAMR1 PAPPA PAPPA2 PAPSS2 PAX5 PAX9 PC PCARE PCDH10 PCDH11X PCDH12 PCDH19 PCDH7 PCDH9 PCK1 PCP4 PCSK1N PCSK9 PDE10A PDE1A PDE7B PDK1 PDLIM4 PDYN PDZD2 PEBP4 PF4 PGLYRP3 PGLYRP4 PHF24 PHYHIP PI15 PIERCE1 PIGA PIH1D2 PIM2 PIP5K1B PITX1 PIWIL1 PKIB PKNOX2 PLA2G12B PLA2G1B PLA2G2A PLA2G2D PLA2G4F PLAG1 PLCH2 PLCXD2 PLEKHG7 PLEKHN1 PLEKHS1 PLIN1 PLPP2 PLPP4 PLPPR1 PLPPR3 PLPPR4 PLPPR5 PLXNA4 PNCK PNLDC1 PNMT PNOC POLDIP2 POPDC3 POSTN POU2AF1 POU3F2 PPARG PPARGC1B PPDPFL PPIL6 PPP1R14D PPP1R42 PPP2R2C PPP4R4 PRAME PRB3 PRF1 PRG3 PRKACG PRKAR2B PRKCE PRKG2 PRLH PRMT8 PROM1 PROM2 PRR15 PRR18 PRR7 PRSS1 PRSS2 PRSS41 PRSS54 PRSS57 PRUNE2 PRX PSAT1 PSCA PSG11 PTCHD4 PTCRA PTGFRN PTGS2 PTHLH PTPRB PTPRH PTPRN PTPRQ PTPRT PTPRZ1 PXDNL PYDC1 PZP QRFPR QRICH2 RAB26 RAB36 RAB3C RAB40A RAD21L1 RAD51AP2 RAET1E RAET1L RALGPS2 RAMP1 RAMP2 RAMP3 RAPGEF5 RARRES1 RASAL1 RASIP1 RBM24 RBP2 RCSD1 RD3L REEP2 REG4 RET RETN RFLNA RFPL4AL1 RGCC RGMA RGR RGS22 RGS4 RGS9BP RHBDL1 RHBDL2 RIBC1 RIBC2 RIIAD1 RIMS4 RIPPLY3 RLN3 RNASE3 RNASE8 RND1 RNF128 RNF182 RNF183 RNF225 ROBO4 ROPN1B ROPN1L ROR2 RORB RP1 RS1 RSPH1 RSPH10B RSPH10B2 RSPH14 RSPH4A RSPH9 RSPO2 RTKN2 RTL3 RUNDC3B RXFP1 RXFP2 RXFP3 S100A2 S100A3 S100A7 S100A8 S100G S1PR5 SAA2 SACK1A SACK1D SACK1F SALL4 SAMD11 SAMD15 SAXO2 SBK2 SBSN SCAMP5 SCARA5 SCEL SCG3 SCG5 SCGB1A1 SCGB3A1 SCN1A SCN3A SCN7A SCRG1 SEC14L4 SEC14L6 SEMA3G SEMA5A SEMA6A SEMA6B SEMA6D SERINC2 SERPINA4 SERPINA5 SERPINA6 SERPINB11 SERPINB13 SERPINB4 SERPINB5 SERPINB7 SERPINE2 SERPINF1 SERPINI2 SERTM2 SFRP1 SFRP4 SFTA2 SGCG SH2D1B SH2D3C SH2D4B SH3GL3 SH3RF1 SHH SHISA6 SHISA8 SHISAL2B SHOX2 SIX1 SIX4 SLAMF1 SLAMF7 SLAMF9 SLC10A6 SLC12A3 SLC13A2 SLC13A5 SLC14A1 SLC17A1 SLC17A3 SLC19A3 SLC22A11 SLC22A8 SLC23A1 SLC27A2 SLC28A1 SLC28A3 SLC2A1 SLC2A12 SLC2A4 SLC2A5 SLC35F2 SLC38A11 SLC39A8 SLC44A4 SLC44A5 SLC46A2 SLC4A11 SLC4A3 SLC52A1 SLC5A5 SLC5A9 SLC6A2 SLC6A4 SLC7A5 SLCO1A2 SLCO1B3 SLCO4A1 SLFNL1 SLIT2 SLITRK3 SLN SLURP2 SMAD6 SMIM22 SMIM31 SMIM34 SMIM43 SMIM9 SMKR1 SMOC1 SMOC2 SMPX SMR3A SNAP25 SNAP91 SNTN SNX22 SNX31 SOSTDC1 SOWAHA SOX21 SOX30 SP6 SPA17 SPACA3 SPAG17 SPAG4 SPAG6 SPAG8 SPATA17 SPATA18 SPATA4 SPATS1 SPDEF SPEF1 SPIB SPINK1 SPINK4 SPINT3 SPMAP2 SPMIP6 SPOCK2 SPOCK3 SPP1 SPRED3 SPRR1A SPRR2B SPRR5 SPRYD7 SPTBN1 SPTBN2 SRCIN1 SRRM3 SSC5D SSR4 SSTR4 SSTR5 SSUH2 ST6GAL1 ST6GALNAC1 ST6GALNAC5 ST8SIA2 ST8SIA6 STAP1 STAR STARD5 STC1 STC2 STEAP1 STEAP2 STEAP3 STK33 STMND1 STOML3 STOX1 STRA6 STX11 STXBP6 SUGCT SULF1 SULF2 SULT1A2 SULT1C4 SULT2B1 SUSD2 SUSD4 SVOPL SYCE3 SYCP2L SYN2 SYN3 SYNPO2 SYNPO2L SYT12 SYT15 SYT16 SYT5 SYT8 TAC1 TACR1 TAF7L TAFA3 TAFA4 TAGLN3 TAL1 TAMALIN TAS2R1 TAS2R40 TAT TBC1D3 TBC1D3H TBX20 TBX3 TCAP TCERG1L TCF15 TCP11 TCP11X1 TCP11X2 TDO2 TEF TEK TEKT1 TEKT2 TEKT4 TENM4 TEX11 TEX26 TEX36 TEX44 TEX55 TEX9 TFAP2A TFAP2B TFF3 TGFBR3L THBS2 THBS4 THRSP THSD1 THY1 TIGD4 TIMD4 TIMP1 TINCR TKTL1 TLR10 TM4SF19 TMCO5A TMEM100 TMEM132C TMEM132E TMEM139 TMEM156 TMEM158 TMEM179 TMEM200C TMEM212 TMEM229A TMEM231 TMEM232 TMEM238L TMEM244 TMEM26 TMEM270 TMEM278 TMEM45A TMEM59L TMEM95 TMIE TMPRSS11A TMPRSS11D TMPRSS4 TMPRSS7 TNC TNFRSF13B TNFRSF13C TNFRSF17 TNFRSF18 TNFSF11 TNN TNNC1 TNNI3 TNNT1 TNS4 TOGARAM2 TOX2 TP53AIP1 TP53TG3C TP63 TP73 TPBG TPPP2 TPTE2 TRDN TRIM10 TRIM15 TRIM29 TRIM40 TRIM49 TRIM55 TRIML1 TRIP13 TRPC3 TRPV3 TRPV4 TRPV6 TSHR TSHZ2 TSNAXIP1 TSPAN1 TSPAN12 TSPAN16 TSPAN19 TTC23L TTC29 TTLL10 TTLL8 TTLL9 TTPA TTR TUBA4B TUBAL3 TUBB1 TUBB3 TUBB8 TWIST1 TXNDC5 TXNDC8 UBD UGT1A1 UGT1A10 UGT1A3 UGT1A4 UGT1A5 UGT1A6 UGT1A8 UGT2A1 UGT2B17 UGT2B4 UNC5D UNC93A UPB1 UPK1B UPK3B USH1C USHBP1 USP2 USP44 UTS2R VAT1L VCAM1 VCAN VEGFD VIP VIPR1 VSIG1 VSIG10 VSIG10L2 VSTM2L VTCN1 VWA3A VWA3B VWA7 VWC2L VWCE WDR38 WDR49 WDR64 WDR86 WDR87 WDR93 WFDC10B WFDC12 WFDC5 WFDC6 WHRN WIPF3 WNK2 WNT10A WNT4 WNT7A WSCD2 WT1 WWC2 XIRP1 XPNPEP2 ZAR1 ZBBX ZC3H12C ZDHHC19 ZG16B ZHX2 ZMYND10 ZNF215 ZNF385B ZNF385D ZNF469 ZNF473 ZNF474 ZNF541 ZNF648 ZNF705A ZPLD1 ZSCAN4 ZSWIM2

Column: 12890_2025_3696_MOESM11_ESM.docx-0-Gene_symbol
Genes (76): ANKRD28 ANKRD37 BLNK BTG2 CD27 CD38 CD79A CHPF CHST2 CRELD2 DERL3 DNAAF1 DNAJB9 DPEP1 EAF2 ERLEC1 ERN1 FCRL5 FKBP11 FKBP2 GMPPB GNG7 H1-10 HERPUD1 HSH2D HSP90B1 IGLL5 ISG20 ITM2C JCHAIN JSRP1 LMAN1 MANF MEI1 MYDGF MZB1 NUCB2 PAIP2B PDIA4 PDIA6 PDK1 PIM2 PLPP5 PNOC POU2AF1 PRDM1 PRDX4 RAB30 RRBP1 SDC1 SDF2L1 SEC11C SEL1L SEL1L3 SELENOS SLAMF7 SPAG4 SPCS1 SPCS2 SPCS3 SSR3 SSR4 ST6GAL1 ST6GALNAC4 TENT5C TNFRSF17 TOR3A TP53INP1 TPD52 TRIB1 TXNDC11 TXNDC15 UBE2J1 VOPP1 XBP1 ZBP1

Column: 12890_2025_3696_MOESM11_ESM.docx-1-Gene_symbol
Genes (43): BHLHA15 BLNK CCR7 CD27 CD79A CD79B CPNE5 CXCL13 DERL3 DPEP1 FCMR FKBP11 FUT8 HERPUD1 HLA-DOB IGLL5 JCHAIN JSRP1 LAX1 MEI1 MS4A1 MZB1 PIM2 PNOC RHOH SEC11C SEL1L3 SIRPG SLAMF7 SLC17A9 SPAG4 SPATS2 SSR4 ST6GAL1 STARD5 TCF3 TNFRSF13B TNFRSF18 TP53INP1 TXNDC5 VOPP1 XBP1 ZBP1
